Gene lists read by software from the paper's tables and supplementary files (Rummagene). Names were converted to human gene symbols, whatever the organism studied; row order is not kept.

Genes (135): C1QB LPAR5 ARHGAP30 ITGB2 MILR1 NFATC2 TLR7 SLC2A5 RPS6KA1 CIMAP3 TENT5B DHRS9 LAIR1 AIF1 HLA-DOA CCR1 ALOX5AP CD53 RENBP FYB1 MNDA CD37 LY86 HPGDS AQP3 GMPR ABCC3 SELPLG ANXA1 CYBA ANXA2 AOAH ITGAX NOS1 SPP1 LPCAT2 DLEC1 ARHGDIB APBB1IP ITGAL CD58 CCL4 PLEKHA4 FABP5 RNASE6 S100A11 PIK3R5 SLC44A3 TREM2 GALNT15 GAPT EMP3 PRPH IRF5 PLEK SAMSN1 ATP8B4 SLC7A7 BSPRY CCDC80 LY96 SASH3 HK2 MTTP PTAFR DOCK2 RGS10 C4B PLD4 CD14 MS4A6A CPQ VAV1 LST1 SIGLEC10 PIK3AP1 PSTPIP1 TMEM119 CNGA3 CD44 TAB2 TLR10 C3AR1 RHOG PTGS1 PLCG2 RAB29 OGFRL1 CD84 ADAM28 AEBP1 PIK3CG CCL2 CAPG CYTH4 LSP1 ARHGAP25 PLVAP LAT2 TYROBP CTSC C1QC LAPTM5 TRAF3IP3 COLEC12 C1QA GPNMB PTPN6 SPI1 OSM ELOVL1 RBM47 LGALS1 RRAD C3 GSDMC TCEA3 CD86 HCLS1 PLA2G2A TMEM156 S100A10 LCP1 PDYN SYK PTPRC SPARC MYO1F PYCARD IKZF1 BRCA1 IL1B PIRT CP SEC11C
Column: BPA-31-e12949-s004.xlsx-SupplementaryTable_1-GeneID
Caption: Supplementary Material  Click here for additional data file

Paper: PMC8412124
